Gene lists read by software from the paper's tables and supplementary files (Rummagene). Names were converted to human gene symbols, whatever the organism studied; row order is not kept.

Genes (2064): ARL6IP1, API5, PIK3CD, RPL7L1, NBEAL2, INPP5D, OGT, IFNGR2, LRP1, RPS6KA3, MAN2A1, SPIDR, GTF2A1, USP1, NEK4, APOL3, SFPQ, ARL4C, ABHD5, USP15, SPTY2D1, ESD, NAA50, SMG1, APP, LFNG, ZNF609, CRLF3, MCL1, ADAM15, ANKRD12, ASH2L, TAGAP, HBS1L, RECQL, MIMS2, CHD4, MIA3, UBA3, MALT1, GBP5, PYGL, CHD1, CWC22, C11orf58, TAX1BP1, ARID4A, HSPA1A, RIOK3, STEAP4, RETN, NSMAF, PPP6R2, XPA, UIMC1, NCOA1, PSMB5, LILRB1, TRIOBP, CFLAR, PCM1, CD84, SCIMP, SYK, ATRX, CUL4A, HLA-DQA1, ADD3, QSER1, CBL, AAK1, TLR2, FAM177A1, RASSF3, ADAP2, GNAS, MBTPS1, NCK1, AGO2, RP2, LENG8, SLC24A4, P2RX1, SFT2D2, TRAF3IP3, OSGEP, PAK1, TRIM38, ZNF292, ANKIB1, PTTG1IP, PLEKHO2, UBP1, SOX4, MBOAT7, UBE3A, TAF15, EIF4B, ATP6V0E1, SLC20A1, KLF2, PSMD2, RBM5, DCAF7, TBC1D9, NBPF14, BAZ2A, DYNLT1, NBN, PRKAR2A, AFTPH, PRPF38A, RCOR1, DIS3, EXOC7, CALCOCO1, BSDC1, TRAPPC8, NEK7, GNG11, CDC50A, MEFV, PLEC, RERE, MAP3K3, FKBP15, WAS, CSK, HSPA4, ATG7, GOLGA4, MPP7, DAPP1, ACBD3, TMEM59, CLIP1, CD58, MTMR3, ZCCHC17, MBD2, RCC2, MSL3, PHF20L1, AFF4, PRPF6, WDFY3, PLEKHM1, CHD2, GNA13, CPNE2, SOS1, PUM2, SORL1, GON4L, TET2, PPP2R5A, KIF13A, FAM76B, CNTLN, ARHGEF3, ELL, SAFB2, ARHGAP15, GSPT1, EPS15, MRPL16, UFL1, SLC40A1, SLCO3A1, SNX13, U2SURP, ATP13A3, NFKBIA, PTGR3, GIMAP8, EVI5, SLC15A3, ALDH1A1, MORC3, CEP104, VPS13C, CD44, PLCG2, RPL17, E2F3, PRPF40A, USP8, BAZ2B, KIAA0040, HNRNPD, NAGA, DYRK1A, PIGS, ACTN4, COPA, OSCAR, RCSD1, DTX3L, UBAC1, SLC8A1, LARP7, RASGEF1B, RHOU, PSME3IP1, RSRC2, UPF2, TRIM44, MDM4, ZSWIM6, TAOK1, TAP1, TRIM28, CGGBP1, UBE2H, SSBP2, RBBP7, ATF3, ARPP19, PPP3CA, SAP30BP, USP47, IFI44, ITGA5, TASL, GSK3B, KDM5A, PDAP1, GOLGB1, SBNO1, PPP1R12A, GTPBP4, DYNC1LI2, ORAI2, NUB1, SMARCC2, CYTH1, BCLAF1, DENND6A, F11R, ZNF267, EIF2AK4, RBL2, ADSS2, CARD8, CCNY, DOCK5, MAFG, CYFIP1, KAT7, SSBP3, BIRC3, RSF1, KMT5B, ETNK1, CBFA2T3, MYO1G, IL6ST, VTI1B, TAF10, VAMP5, ANAPC5, DCP2, ITPR2, SIRAL2, NRGN, ATM, SLK, APOL6, ZNF638, FAM204A, ZNF326, ZFR, PPP4R3B, MT-ND6, PPP2R2A, SEC31A, NRIP1, MRPL14, BACH1, HYCC1, METAP2, NRBP1, SPPL2A, TPR, BCL10, OXR1, LYZ, MEF2A, PNISR, NEMF, PPTC7, GTF2H1, AGPAT3, METRNL, SUGP2, SNRNP70, CLIP4, NHSL2, CHST15, KLF3, NPEPL1, SMARCA2, CPD, PID1, RAD23B, HELZ, CHORDC1, PBRM1, MAPK14, ZNF148, SKIL, EEA1, PACS1, GBP3, ASGR1, PHAX, SEL1L, NARS1, PHACTR4, COPB2, MSH3, SUN1, COPB1, RNF20, YWHAG, UBE4A, NABP1, MRPS16, YY1AP1, TNFAIP2, YWHAB, STK17B, WBP4, UBE2S, TARDBP, ITGB2, MEF2C, N4BP1, ILF3, LUC7L2, SH3BP2, TOP2B, NCOR1, NUP210, HBEGF, AGO3, ZBTB35, TNFSF10, EDEM1, HLA-DRA, LPAR6, MARCO, PIK3C3, ZNF770, ACAP2, ARID1A, CAST, IFI16, MSL1, IPO7, IKBKB, SRGAP2, SENP6, CREBBP, IKBIP, ARRB1, NSF, CHD3, KPNB1, SNX14, HLA-DMB, NDUFB5, RNASE6, TACC3, CEBPZ, ZNF106, GNAI2, TUBA1B, TNRC6A, ROGDI, CBX1, DDX50, MAP3K5, PRKAR1A, NLRC5, PGGT1B, IL4R, DENND4A, ST3GAL5, FOXP1, LILRA6, SREK1IP1, HCLS1, DENND1A, CCL4, MACF1, ATXN2, FBXO9, SLC15A4, FCGR3A, HERC3, CEP63, EXOC3, PTPN18, DARS1, KDM6B, AKAP9, PDCD10, PAPSS1, STAG2, ANKFY1, RC3H2, RC3H1, PTPRC, ITSN2, LRRC58, PRKCD, ZNF518A, IK, NSMCE2, BLTP1, ADD1, PARP4, LAMTOR3, TET3, HADHA, MON2, ZZEF1, LARS1, CAP1, HNRNPUL2, G3BP1, NKTR, MYH9, RNF115, GTF2F1, ARRDC2, FGL2, IRF2, CRK, CTR9, CEPT1, FAM111A, ZHX1, YTHDC1, SKAP2, STAT5B, RAB14, GSK3A, CPSF2, CLINT1, ROCK2, GLYR1, NCSTN, LRRC75A, DDX42, CSNK1G2, TMOD3, PSMC1, PCSK7, EIF3B, VHL, CXorf38, USP34, GSN, ARNT, ZFC3H1, TXNDC17, KDM2A, HAGH, RHOQ, EMILIN2, DGKD, ZC3H7A, PA2G4, STK4, NFATC3, SMARCC1, PRKAG2, NDUFS1, SLTM, ARAP2, DHX36, C6orf89, TXNRD1, HMGXB4, FBXW7, PPP3CB, TSPAN14, DDIT3, GOLM1, PLEK, UTRN, PLXND1, CD46, ALCAM, MICU2, MAML1, CTBP2, SYNRG, NKIRAS2, POLR2B, CD36, ABHD3, UTS2, SGK3, UVRAG, SDCCAG8, POGK, EIF3E, SYAP1, OGFRL1, FUBP1, ASXL2, PITPNA, SCFD1, HLA-DRB1, TEP1, CSTB, LPIN2, EFR3A, ARPC5, CTNND1, FIP1L1, PLEKHO1, SIRPB1, OSBPL9, SNX3, REST, IL27RA, IER3, SLC71A2, TMEM176B, ACTR3, SLMAP, MPV17, TM6SF1, RAB5B, USP14, TNRC6B, PSIP1, SYNCRIP, PAXBP1, AGFG1, SNX10, MYOF, ABR, ELK4, PLXNC1, GABARAP, VMP1, HSD17B4, APLP2, PDCD5, CHCHD1, PTGIR, KMT2E, SVIL, ATAD2B, SPAST, ATP6V1C1, PSME2, ZFP91, UBE2R2, IMMT, NDUFAB1, CPPED1, NBR1, WDR82, CEP170, IL6R, RFC1, CCNH, ID1, LATS1, QPCT, TOP1, ENTPD1, RBM25, GATAD2B, PIAS1, NDUFV3, SIN3A, RAB6A, RREB1, IL32, UBL3, STAT1, MRPL34, KLHL8, GAPVD1, ZMIZ1, DUSP22, KIDINS220, AFF1, SLC30A7, ARID2, ZEB2, NOTCH2, SACM1L, CYLD, CDKN2D, KPNA6, TACC1, ZCRB1, ANTXR2, XPC, PEA15, ZFAND3, GSR, RAB27A, SP140L, SLAIN2, PLCB1, OPN3, USP7, SLA, CENPC, YLPM1, FAR1, CCDC88C, CCDC88B, PRRC2C, SNX18, SPEN, KIAA0513, RPAP3, PPIL2, PSMD12, SND1, GALNT7, MCTP1, LCP1, HSD17B11, PICALM, ZDHHC5, RNF220, ARRDC4, WNK1, APPL1, SIN3B, VASP, SEC63, UBE2Q2, KSR1, PTCH2, MED1, PSMC6, TMT1A, PSME4, NLRP3, DNAJC8, PRKD3, SLC12A6, MTF2, ARHGAP26, EFHD2, TCHP, KIAA0232, ARL2, LIN7C, SRRM1, NRDE2, IPMK, CRISPLD2, CREBZF, CSNK1G3, PSMD1, GNS, GNPTAB, GPBP1L1, DDB1, DCTN1, TAF3, CXCL8, SOS2, CTNNA1, VPS41, ANKRD13A, FAM107B, PSTPIP2, CWC25, DDX18, FRAT2, ZNF207, CEP135, CTCF, NLRP12, UGGT1, DNAJC21, GBP4, YTHDF3, HERC1, KIAA0930, LPP, P2RY8, NFKB1, SMARCA5, NFKBID, ATP1A1, USO1, PDS5A, AKT1, NACC2, PLXDC2, CUX1, HLA-DPB1, MCTS1, RGS18, MGMT, ENTPD4, DHX9, PIGBOS1, STK40, FCGR1A, PLXNB2, MYADM, SPG7, CD300E, STK10, SRRM2, KDM1A, DPYSL2, MLEC, STX7, E2F4, U2AF2, YPEL2, PSEN1, IQGAP2, UBE2V1, SMARCA4, CNIH1, ZNF655, FXYD5, NAPRT, MCM3AP, ADAM10, DNAJC13, FGFBP2, SERINC1, ASRGL1, PRRC2A, USF2, SOD2, ATG3, CERS6, UBN2, UBR2, SERBP1, CRYBG3, SEC13, HDAC9, EHBP1L1, TBC1D15, RBM6, SIK3, G3BP2, TLR7, STXBP2, HMGN2, RRP12, ALYREF, HPS1, FLNA, TLN1, PHC3, DDX39B, EIF2AK1, PURB, NRG1, NSRP1, SLC35E3, WDFY2, ADIPOR2, IFI44L, PLCL2, SOCS3, DNAJC7, MPHOSPH8, TBC1D2B, FKBP1A, BAZ1B, NOTCH1, HTT, XRCC5, POLD4, C18orf32, TFG, PDPK1, RSU1, FAM91A1, PDCD6IP, PABPN1, ZC3H4, EPB41, TPM4, SLC25A37, IPO5, ACYP2, RUFY1, CENPB, ZNF146, AP2B1, DNAJB1, TRMT112, KCMF1, TDG, CBR1, TOB2, AHCTF1, MPHOSPH10, PARK7, PPID, CPT1A, WWP1, KIF13B, MSL2, PDXK, ZNF33A, IFNAR2, LRRFIP1, CSF2RB, CWC15, DEK, HUWE1, SPAG9, TLR8, KPNA4, TRPS1, ACBD5, TTC14, MLX, GPBP1, CYP1B1, PDS5B, USP10, SETD3, IFRD1, GADD45B, DNAJC19, SEC23B, SULF2, GRB2, ATXN1, ITPRIPL2, CUL1, ASNSD1, WIPF2, CX3CR1, IL2RG, MBNL1, CAMK1D, CPQ, SAMHD1, MYLIP, SLC6A6, SMAP2, CSGALNACT2, EDEM3, BAZ1A, GIT2, SPTAN1, STAT3, ARHGAP21, JMJD1C, HYCC2, HPS3, DDX17, CCNK, FOLR3, TMEM43, PGPEP1, ABHD17A, SQSTM1, NFATC2IP, RNF125, LEPROTL1, R3HDM2, KCNK6, COPS7A, LMNB1, PPM1F, SIPA1L1, PPIL4, TM9SF4, BIN2, SESN3, SNTB1, CLPX, HLA-DQB1, LAPTM5, MLLT10, RAB10, TM9SF3, CCDC82, TAF1, ASH1L, UPF3A, FNBP1, AKT2, CSNK2A2, RCOR3, COMMD1, ICE1, NOP58, TBC1D5, ZRANB2, SP3, IREB2, TPM3, PRDX2, USF3, RNF216, RPS3A, PDCD4, ZBTB38, C2CD2L, SHOC2, DRAM2, PRRC2B, IL13RA1, SPTLC2, HECA, APC, PTPN6, RSBN1L, PXN, ME2, XBP1, CORO1C, FBXL20, ATF6, GIMAP6, STX6, RAB8A, CD83, ANP32A, POM121, RPS6KB1, SMC1A, GBP2, POP4, ABCA7, TNKS2, MARK3, ARL4A, TSG101, JUN, SH3GLB1, CTSD, SH2B3, GGA3, BLOC1S6, AIDA, VPS36, IMPDH1, POLR3K, HGSNAT, BMP2K, IVNS1ABP, TNRC18, CREB1, BAG5, YTHDC2, TRIO, LGALS2, NR3C1, ACSL3, MRPS5, SNX1, PPP4R2, NPEPPS, DDHD1, MXD4, SRSF11, TRIM8, CRNKL1, IRS2, FOXN2, TBC1D22A, PPP1R9B, TMEM170B, ANKRD11, MTF1, DOCK10, GTF2I, SEC16A, NDUFC1, LZIC, HECTD1, POGZ, CELF1, ARL3, HP1BP3, VPS35, PRKACA, GNL2, FXR1, HNRNPU, RTN1, EZH1, TRIQK, ACTN1, CAPN7, RABL6, SRSF1, EIF5B, TIMM10, PRKDC, PAFAH1B2, FCHSD2, GNB4, GSAP, RPL10, UBE2G2, SMCHD1, TLK1, TRIP12, MRPL20, SENP5, RB1, CTDSPL2, FKBP5, DDX46, NCKAP1L, SERTAD1, TANK, SNAP29, FAM120A, STAT6, PBX2, NADK, NKAP, SP1, RSRC1, IBTK, SAMD9, PRMT2IP, SMC5, GABBR1, SWAP70, ARHGAP30, CLEC4E, AGO4, RALA, CCDC186, GPATCH8, POLK, VPS8, CCDC6, PPHLN1, MICU1, APBB1IP, CCL3, DOCK2, DNMT1, SLC2A3, MANBA, CYRIA, RBM12, CCR1, BIRC6, USP9X, PRCC, RNF24, MVP, UHMK1, NQO2, TCEAL4, PDHA1, NDE1, SRP54, UCP2, MBP, JAK1, BRWD1, SAFB, ERLEC1, CIITA, HBB, PSME3, GNB1, STAG1, KLF6, MAML2, FBXW11, SF3B3, H2AC20, BTN3A1, LONP2, RBPJ, CAND1, ATP11A, UBN1, SNX20, MTIF2, MIER1, IQGAP1, EXOC4, P2RX7, XRCC4, ATP2B1, CLTC, TAB2, CTDSP1, CCDC12, TYK2, CD93, VCP, NCBP3, NAGK, PPP6R3, IQSEC1, REL, SDHA, GBP1, HLA-DPA1, NIN, ZNF217, KDM4B, CLEC10A, FBXL3, HERPUD2, YWHAZ, TRIM33, CHD6, BPNT2, ARL8A, SERPINB8, HOOK3, CAMKK2, GALNT1, TFEC, XPO1, PPDPF, RNPC3, STK38, MAPKAP1, SMU1, PRKCB, FUOM, PCMTD2, SKIC3, DIAPH1, FYN, COA4, DNAJC10, SNRNP27, PITPNB, SECISBP2, MIB1, FBXO11, XRN1, SUCO, C1orf56, TUBA1A, TBCB, RAD21, MBD6, UBE2K, UBE2M, FAM133B, GNL3, MON1B, PPP3R1, TRIP11, CITED2, PARP1, CIAO1, CLMN, XRCC6, TCF25, FNDC3B, OSTC, ARB2A, DDX1, RNMT, SMAP1, LCOR, CHD9, FPR2, ATP6V0A1, SETX, PAK2, TLR4, AGO1, RAPGEF2, TMEM154, KARS1, LUC7L, FOXN3, GZMH, CAB39, AHR, CCPG1, CD69, ARL14EP, DENR, ZKSCAN1, FNBP4, SNX30, SPOPL, OGDH, KDM5C, TBC1D14, TGFBR2, FERMT3, DENND3, SLC4A1AP, GLT1D1, CSNK2A1, TXNIP, CDC5L, TRIM27, OTUD5, GTF3C6, JDP2, CNDP2, PNN, ANKRD17, MAP3K1, RPS15A, BBX, ZNG1B, OAF, MAP3K8, CSF3R, ADH5, TMEM87A, PRP4K, PSPC1, STK38L, GLS, TM9SF2, EID1, MAN2C1, CDKN1B, GDAP2, PDK4, STING1, REV3L, CDC123, HMGCR, MXI1, CUL5, RNF4, COG2, HSPBAP1, TMOD2, DYNC1H1, SLC30A9, ING3, GLG1, HLA-DRB5, DDX21, GRIPAP1, VEZF1, TLR1, PF4, DUSP6, TRAPPC11, GNB2, ZC3H13, SNX6, USP33, EIF2S1, HRH2, KCTD12, ZBTB7B, BCL6, SLC27A3, GPR65, TTC39C, GZMA, NRDC, PHIP, NUMA1, NUMB, TNFSF12, MAP3K2, NSL1, LILRB3, TTC7A, SMAD5, CCR2, PFDN2, DDX24, MARCHF7, DIAPH2, GMIP, ATP2B4, PUM1, IST1, PLSCR1, AZI2, VPS4B, GIMAP7, GAK, NIPBL, ZMYM2, ID2, GIGYF2, IFI6, ARHGAP25, ZNF24, SLC35E1, ARL6IP5, RBM47, USP22, PLCB2, TMF1, NSFL1C, LARP1, ASAP1, SYNE3, HEXB, BCCIP, CDS2, AP3M1, SMARCE1, DDX23, AGTPBP1, RASGRP4, DHX38, ALOX5AP, CDK11B, DDX27, VPS45, DHX8, MAVS, HBP1, CDC42SE2, SON, PPP2R5C, ANO6, LGALS8, WARS1, SFT2D1, NUCLEOLIN, WASF2, PSMB9, RUFY3, ANPEP, USP32, RBBP4, NCOA3, NUS1, TNFRSF1B, TGOLN2, WDR11, ZC3H18, LRRC8C, SUPT16H, ERAP2, BCL3, MYD88, TRMT6, ZBTB18, CIRSR, MAP2K3, XRN2, SREBF2, RLIM, SELPLG, ARHGAP17, PNRC2, SEC11A, RAF1, PPP4R3A, PPM1G, MOB1B, PANK3, IL17RA, ATOSB, SCAF11, SNW1, ACTR2, LYST, KIF2A, SF3B1, C1GALT1, USP4, YY1, S1PR3, MT-ND1, HIPK1, LRPPRC, ATXN3, NFIC, KLHL18, MDM2, SASH3, FHOD1, KDM3B, IGF2R, STIM1, KHSRP, TOX4, UBR5, CYP27A1, TNFAIP8, PIK3R1, WDR26, PIM3, PTPN11, SUDS3, NEDD9, SUSD6, ARID1B, MAP3K7CL, SYNE1, PHKB, SARAF, RHOC, AGTRAP, ERICH1, SETDB1, C14orf119, TCEA1, KCTD20, TRAPPC10, BRI3BP, NCF1, ADAR, TSPAN32, NCF2, SLC35A3, SNRK, DOCK8, RNF19A, ADNP, DHX15, RBM23, ELK3, CCDC159, AP3D1, MSN, CAPZA1, CDK13, PTPN1, SLF2, KTN1, RAB3GAP2, ARIH2, PTBP3, UTP3, RNF213, CDC40, NUDT3, SNX5, MAP4K4, EXOC6, MYCL, STOM, PRPF38B, SCARB2, CYBB, SAMSN1, CEBPB, IFITM3, UBA6, RAB22A, IRF5, RARS1, C5AR1, EIF3A, LY96, IWS1, TPP2, NBPF19, GNLY, CCDC47, NAMPT, DNAJB14, KDM7A, KRAS, ATF4, FLII, AQR, CYTH4, FGFR1OP2, DIDO1, CLK1, SH3KBP1, H1-2, CALHM2, ST8SIA4, PHF11, SPECC1, RRP7A, MARCHF1, SH2D3C, ANXA4, USP16, IRF7, ARHGEF1, NAP1L4, NUP50, NT5C2, MOB3A, TBL1XR1, BIRC2, MARK2, TCF7L2, NAPG, SRSF4, NCOR2, PHACTR2, LACTB, EIF4G1, CELF2, H4C3, SP100, TTYH3, KAT2B, ZBED11, GLMP, RICTOR, ZMYM4, HNRNPAB, ZNG1A, ACO2, INPPL1, MYCBP2, RBM39, BROX, KDM1B, NOL7, RALBP1, MRPL51, RAB8B, CD68, UBXN4, TRAPPC12, KPNA1, NUP62, CLEC2D, TRPM7, XIAP, MRPS23, LCORL, RPL39, WDR70, DMXL2, SAMD4B, ARGLU1, GIMAP4, ASCC3, KIAA1143, C11orf21, NR4A2, TOPBP1, PTPRE, TRIM56, SNRNP200, DDAH2, ESYT2, SEC14L1, CHST11, LSP1, ABI1, DCUN1D1, MYO5A, IRF1, ZYG11B, SMCR8, HIPK3, RABGAP1, PECAM1, GABPA, UBR3, HERC4, SAT1, COA6, EWSR1, BLTP2, IFIH1, MTSS1, GNAQ, RBM26, RANBP2, HDLBP, ZFP36L1, ARMCX3, DHX29, SSBP4, AKAP11, ZNF644, SLC43A2, ANP32E, RNF40, SUGT1, SETD2, TAOK3, H2AZ2, DDX52, HSPA6, BRD4, MAPK1, EZR, ACOX1, SLU7, LBR, PIK3CB, TMEM127, DHX57, PJA2, PHF21A, MAN1A2, CPNE8, H1-4, HVCN1, TMEM176A, MRPL23, LTN1, KCNAB2, MX1, LAMTOR5, KIF1B, HTATSF1, BNIP2, IRAG2, PSMA5, ZBTB1, VCL, ROCK1, TUBB4B, LRRFIP2, UBAP2L, BRD7, USP25, BLTP3B, RBM33, ZDHHC20, DDIT4, SERTAD3, CHD8, RPAIN, MAML3, RNF44, OLIG1, FMNL1, SEPHS2, IRAK3, FRYL, BRWD3, SGTB, B4GALT5, BICD2, NHLRC3, ITGB1, ARFIP1, LUC7L3, ARID4B, BRD3, DPP8, STXBP3, DNAJA2, CALCOCO2, LY6E, ARID3A, MCMBP, HERPUD1, PSMB4, CALM1, AP3B1, CNOT2, ZNF451, ACOT9, CNOT6L, PIKFYVE, MED4, WDR43, STYX, RNF111, WAC, POU2F2, HEXIM1, TXNDC12, MAT2B, DYNC1LI1, TARS1, MIS18BP1, SGMS2, ATP6V1A, DUSP3, ARHGEF2, TLR6, SUCLG2, PPFIA1, CCNL2, KCNQ1, ABCE1, VTA1, VPS13D, BDP1, FEZ2, SLFN11, EPM2AIP1, H1-10, C9orf78, SERINC5, IMPA2, CFDP1, MXD1, EPRS1, EMB, URI1, LARP4B, MPEG1, TRIM21, ANKLE2, EFTUD2, NUDT14, EXOC5, TMEM167B, GPN3, PTK2B, PSMD11, LNPEP, ACTB, NASP, MTPN, AP2A2, TMEM18, AHSA1, NBPF10, CAPRIN1, TBL1X, TMEM107, SHPRH, NFAM1, ATP6V1E1, N4BP2L2, ACSL4, SLC2A6, NMI, KMT2C, TP53, LILRA5, CASC3, RCBTB2, CLEC12A, BOD1L1, BPTF, MTMR6, RRAS, NCOA4, LAP3, PHACTR1, ZBED1, KMT2A, FRMD4B, ADGRE5, NOL8, NSD1, RBMS1, AP1G1, HNRNPH2, DHRS4, UTP6, FAM110A, VCPIP1, TSLIG2, OSBPL8, TRAPPC6A, HCK, DFFA, CRIP1, SETD5, COX20, SLBP, FRY, ATXN7L3B, PCYT1A, ITGAL, TRA2B, ZFHX3, USP48, PWWP2A, DMXL1, CD4, LDHA, CASP8, PDHB, SUZ12, CCT5, ZMAT2, LGALS3, LSM12, SREK1, RAB21, KLF13, MICAL2, EIF4G3, GAS7, DCAF8, PIK3CA, RASA3, TBC1D1, ITGAX, ZFTRAF1, RAB11FIP1, HSPA9, ATP2A2, BRD10, LRRK2, DIP2A, CNOT4, TMPO, HNRNPA2B1, SF3A1, GATAD2A, IFNAR1, DYNC1I2, TUBGCP2, CS, RRBP1, RIF1, PTAFR, SMARCD2, RNF149, RPS17, PPIP5K2, AVL9, PI4KB, ECHDC1, RNF168, FBXL5, RXRA, MAP4, POLD3, ALOX5, SPG11, FAM117B, SMC3, FMR1, HK1, TOR1AIP2, AKAP13, SSRP1, SUPT6H, SLC25A24, EXOC1, HPCAL1, LMO2, CNTRL, C9orf72, NFE2, HCFC1, DSE, GATAD1, GOLGA2, SRPRA, TNFRSF1A, UBTF, RGS2, HLA-DMA, PKN2, PAFAH1B1, CDK12, AHNAK, PBDC1, PLEKHB2, NUP58, MGRN1, MIDN, IPO8, COA5, KAT6A, CWF19L2, SMAD4, ATF7IP, TRIM25, ASL, JAZF1, WIPF1, MEGF9, NLRP1, ARFGAP3, GDE1, RASSF4, TNS3, PREX1, RABEP1, SNX29, NCOA2, IFNGR1, ARHGEF6, RSRP1, EHD4, CCAR1, ATMIN, GPATCH2L, UBQLN1, TIAM1, MED13, NDEL1, EML4, EP300, ABCF1, FAM13A, PTPRJ, SPN, NAIP, PDLIM5, USP3, ITCH, ZFX, CEP350, VPS53, CES1, NBPF26, PPP1R15B, RAP2B, IRAK1, PRDM2, PDP1, FOXJ3, FCN1, ARCN1, THRAP3, CSRNP1, CPEB4, KHDRBS1, PDXDC1, EFCAB14, RNF5, QKI, DNM1L, CDYL, APAF1, KLHL5, ZNF652, MT-ND4L, C12orf57, RAPGEF1, HNRNPR, MOSPD2, PIM1, SORT1, OPA1, KRIT1, TNPO3, SPOP, NF1, VPS26A, MED13L, CASP10, ITGA4, OXSR1, YIPF4, PAIP1, STX16, F13A1, FAM78A, ATP11B, NFE2L2, TIMP2, THOC2, BTG2, CFD, PRKX, RB1CC1, GOLGA3, AHCYL1, CD163, DNAJC5, STIP1, LTA4H, GIMAP1, CCDC88A, RMDN1, SLFN12, EHMT1, EEF1G, NCKAP5L, CANT1, PARP14, BTAF1, CCNG2, NLRC4, ZFP36L2, HNRNPA3, ZFYVE16, C1orf162, ANKRD44, MDFIC, LPGAT1, SCLT1, CDV3, MLXIP, OSBPL11, LSM14A, IARS2, AFG3L2, HSD17B12, PADI4, UBXN7, INIP, CDC73, SMIM10L1, ZBTB7A, INTS8, R3HDM1, RELT, MNT, JAK2, CSF2RA, PIEZO1, ELF2, ZFAND2A, MIDEAS, SFSWAP, DNAJC1, TRAFD1, PELI2, CEBPD, PHF3, PRR14L, AKNA, RNPEP, PRPF8, TIPE2, DOCK11, IL16, ARHGAP18, APOBR, TTC1, WAPL, DDX60L, GOLM2, OGFR, ASB8, YBEY, ST3GAL2, RYBP, GCC2, ZFAND6, CAPZB, BTBD7, MKLN1, ARFGEF1, PIK3C2A, SECISBP2L, CTDSP2, DICER1, HBA2, DPYD, CREG1, PACSIN2, NUP93, TCERG1, STAU1, CTBS, MTHFR, CYTIP, C5orf24, NUCKS1, ACIN1, EGR1, FEM1B, IL1B
Column: 41514_2024_185_MOESM5_ESM.xlsx-Mono_classical-name

Genes (1384): PARP1, POLR2B, ROMO1, TNFAIP8, RRAGC, CHMP2B, PURA, CASP8, NFKBIZ, NAGK, FGD4, GOLGB1, ISG15, TLR1, PLEKHO2, LMO4, MT-ND1, CALM1, IK, CEPT1, NR3C1, DOK1, AKAP9, CHMP1B, TARDBP, CTDNEP1, TTF1, ARL8A, ZBTB7A, TAF15, CX3CR1, RSRC1, TERF1, CHD1, ASAP1, MRAS, HERPUD1, CDKN2D, HNRNPR, STAG2, C1orf162, DDX24, RAB21, MEF2A, MYO1G, NOL7, USP47, CEBPA, DAPP1, ZBTB4, BICD2, SCAF8, FCGRT, AGPAT3, KPNA6, ARF6, CCNY, LTB, RRP7A, MYCBP2, ARRDC3, RCOR1, CKB, ATP6V1C1, PPP4R2, HEXIM1, ARID4A, SPTLC2, KNOP1, PRMT2IP, GNAS, PTGER4, ZFAND6, MOSPD2, XPO1, CFD, CHD4, SP140L, NUMB, RHOB, GTF2I, IPMK, VPS13D, TAF7, PRDM2, VPS36, L1TD1, NCOA7, RETN, MT-CYB, CRK, HES1, NOTCH2, UBR5, MLLT1, CDK11B, SIPA1, ADD1, TET2, PQBP1, FBXO9, EIF2AK4, UBXN4, ID2, RRAS, ALDH2, TLR8, CREBRF, STK40, HDLBP, FAM91A1, TAF10, GRIPAP1, PPP2R5A, TES, PSTPIP2, TBC1D22A, TEP1, PDS5A, STK10, BPTF, HCST, CEBPB, MYO5A, SECISBP2L, PHF20, CLINT1, KHDRBS1, RPL39, UBASH3B, EML4, YIPF4, EIF2S1, LNPEP, PHYKPL, RSRP1, H4C3, IKZF1, ANKRD13A, PLSCR1, ATP10D, CNN2, SETD2, KLF2, SEC14L1, HMGXB4, PPM1G, SLA, XIAP, MARCHF7, MED13, SYNE3, LIMS1, NEMF, KSR1, ATOSB, GRN, STAG1, FGL2, DBI, LARP4B, PDLIM5, ADAM10, CTR9, ARGLU1, MAN2A1, LUC7L3, EEA1, MFSD1, PKN2, ASCC3, CDK6, MIER1, L3MBTL3, CSNK2A1, PDP1, EIF2A, CYTIP, JUN, TRIM8, TOP1, METAP2, LRRK2, DENND5A, UBR2, SARAF, PAK2, SNX3, RPL7L1, BAZ1A, RNF149, RAB11FIP1, GRB2, DUSP5, CYP20A1, CXCR4, SNRNP200, IFRD1, S1PR4, OGFR, JUNB, LDHA, INIP, RAB6A, PPP4R3A, OPA1, RELT, TCHP, PHF19, USF2, HSPA1A, STAM2, PUM2, ARAP1, CDKN1C, DDX46, ITGAX, TRIO, HDGF, KIAA2013, ANKRD17, NCOR2, PLEK, GCNT1, MCTP1, SGK1, TUBB4B, MKLN1, MAP4K4, OSCAR, DIS3, VPS4B, VAV1, SERINC1, CSGALNACT2, ARPP19, ATM, CASP5, MOB1A, SCRN1, WDR82, NCOA2, PLAGL2, RP2, FYN, PPP2R2A, DNAJC21, MT2A, LYST, SOS2, HCLS1, EPS15, KIF1B, EPRS1, MAP3K5, CORO1B, SWAP70, SAMHD1, GNL2, EIF2AK1, FAM78A, PCM1, EMG1, NCOR1, RFTN1, DENND4B, SGTB, RNF44, PTPN6, SVBP, DICER1, PPP6R1, CDC42EP3, SAT2, ANKLE2, CYBB, CTSL, IARS2, RSBN1L, MCMBP, TNFRSF1A, ACTR3, GIMAP7, VPS13C, URI1, MDM4, PIK3R1, SVIL, IL21R, ARID1B, PITPNM1, DDX1, ZZEF1, MARK2, CHD8, CUX1, SELPLG, OGFRL1, CTBS, RBM38, G0S2, ZYG11B, CNIH1, PLAC8, AKAP13, EGLN1, PRKX, PIK3CB, MAT2B, RPL7, SPOPL, ZBTB7B, MEGF9, LENG8, PSMC6, PNPLA8, PRPF40A, PRKACA, LSM6, RASA3, PRR14L, PTPN18, FNBP1, ATXN7L3B, TNRC6B, HIPK1, BLTP3A, TTC3, MARK3, PPP1R9B, SLU7, MTSS1, ZBTB18, PPP3CA, TRIOBP, C9orf78, HNRNPUL2, ANKRD12, CSTA, PLCB2, TAOK1, IQGAP2, UBE3A, JAK2, NBPF10, FAM204A, CHST2, DYNC1H1, SETX, ARL6IP1, COA4, ADAR, SRRM2, INPP5D, CD81, ATP11A, MBD2, ACLY, API5, HECA, STK24, TBL1XR1, OAS1, LYZ, PSMD1, IRF2, SH3BP2, GOLPH3, ARHGAP25, PTBP3, TNFAIP2, FMR1, APLP2, NBN, TRIP11, RANBP2, MECP2, SMIM10L1, CALR, WAC, DCTN1, TRIP12, MAP2K2, RNF4, SERINC3, RBPJ, MIF, PDCD10, LY6E, UBA3, AGFG1, HSPA4, XRN1, DDX39B, SCFD1, PHF3, RBM26, ESYT2, RIOK3, DUSP6, TRIM38, DIP2A, STXBP3, HLA-DQB1, RPS17, DIAPH2, SLC25A5, STX7, NSF, FOSB, PRKAA1, IRF5, ST8SIA4, TRAPPC8, RUFY3, U2SURP, APAF1, GOSR2, GBP1, CREBBP, DNAJB1, TERF2IP, TUBGCP2, LSM12, AP2B1, CYTH4, ZMYM4, UBN1, DDX42, CDC5L, ZFC3H1, UBE2R2, MOB3A, ACBD3, CDK9, SACM1L, TM9SF3, LCP2, ZDHHC5, KRAS, RECQL, CCAR1, IVD, ZRANB2, CAST, ZFHX3, UBE2S, ZNF106, CTBP2, UBTF, FBXL5, KIN, DDIT4, FXYD5, LAMTOR3, UBE3C, MYH9, PSMD7, EIF2S2, AKT1, TSPAN32, ADCY7, ZNF207, G3BP1, IFI16, PCF11, ARHGAP21, NUFIP2, ARL6IP5, SKIL, ACIN1, PICALM, PHKB, MTHFS, COA6, KATNA1, SPN, CASP8AP2, P2RX1, NDUFS5, MRPL55, PJA2, SMARCA5, TTC14, SUSD6, BTG2, CHST15, MPHOSPH10, THOC2, HNRNPU, GIMAP4, CBR1, PNRC2, SMC1A, CARD8, CCNK, PAK1, H1-4, SLC25A24, UVRAG, MIDN, ZNF33A, YTHDC2, DEK, NUCKS1, IFNAR1, TMEM176B, MORC3, PRKAR1A, HK1, ARIH1, GNS, NOL8, ILK, CTNNA1, WNK1, EXOC1, IRAK3, CCDC88A, SUZ12, KIAA1143, TNF, EIF4A2, GNPTAB, PDCD4, WDR11, DNAJC13, PNN, BTG1, TLR2, PPP1R12A, PDS5B, DYNC1LI1, CLIP4, IREB2, PTK2B, KPNA4, SNW1, PRRC2C, SIRPB1, MAP3K1, SCAF11, RPS16, ACAP2, SPAG9, TMEM131, SP1, TNKS2, H2AZ2, CCDC88B, CFLAR, RXRA, TRAF3IP3, CEBPZ, OXR1, SSB, BROX, CBL, ATF7IP, SLC3A2, ZMIZ1, ANO6, ARL4A, CNOT2, EFR3A, PGGT1B, LAMTOR5, SESN3, TRIM33, MBP, SUCLG1, MRFAP1, DOCK5, LRRFIP1, QKI, SEC31A, ZNF451, TSPAN14, RIC1, PDCD5, ZNF267, NRGN, ZNF644, TMEM127, SNX6, PTPN13, TANK, HELZ, CMTM6, GATAD1, FGD2, CAPRIN1, LCP1, INSIG1, RSF1, SMARCC2, RPAP3, BTBD7, RTF1, GRAMD1A, PSMB4, ITCH, APOL2, CLTC, CYTH1, EDEM3, AGO4, RUNX3, ZFP36, VPS41, LEPROT, ABRACL, DHX8, NFATC2IP, SECISBP2, PLEC, IFNAR2, SSH2, PIEZO1, SMC3, PLEKHO1, SRSF4, LITAF, PHC3, GAPVD1, DNAJC19, BSG, TXNIP, MYLIP, PSMA5, TMEM154, CFP, ZNF292, PRKCD, TPR, APPL1, KPNB1, LYN, TNFRSF1B, ADD3, TOP2B, WARS1, FBXO11, RBM33, RYBP, USP3, ADAP2, XRRA1, PLCG2, CAP1, SPG21, RAP2B, RAB14, YPEL2, TMA16, ADGRE2, SEL1L, MAP3K3, TMOD3, MAX, ANXA4, PIK3R5, PFDN2, RAB22A, RBBP4, KIDINS220, PHACTR4, TRANK1, CHCHD1, HNRNPD, ZBTB44, MT-ATP8, CTSH, ME2, KTN1, BIRC2, ARF4, BECN1, TGFBR2, HYCC1, MED13L, MAPK14, CELF2, PTPRJ, MDM2, ARRB1, CEP63, CAMKK2, OSBPL8, MEF2C, PPM1B, ACTB, CD68, TRIM14, SYK, RALBP1, MXD4, HECTD1, CCNL2, RHOQ, PSMB9, GLS, NEU1, SH3KBP1, LZIC, CRNKL1, WASF2, SRGN, TIMP2, PRKCB, ITPRIPL2, EEF2, SAMD9, UHMK1, STIM2, PSIP1, CWC22, MPEG1, LBR, HLA-DRB5, NFE2L2, SORT1, CORO1C, DOCK11, MED28, BRD2, SORL1, CYFIP2, NACC2, KDM1B, NEDD9, DUS1L, GOPC, APOL6, ERICH1, TASL, WWP2, KMT2A, SRSF3, RNF168, RRAGA, DENND3, ELK4, CD46, LYSMD2, ANKRD11, BLVRB, HEXB, FLNA, CST3, USP8, VPS53, CHD2, ST3GAL5, LPP, PPM1N, GPR65, CLEC4F, IL17RA, CCNG2, GADD45B, JUND, DMXL2, ANXA2, CPPED1, ARID4B, PIK3C3, SMARCC1, EZR, RBL2, ITGA4, CBX3, LILRA5, SLC71A2, DIDO1, MT-ND6, DYNLT1, MALT1, NBPF14, PSMD12, CDKN1A, ATP2B1, ATF4, VPS35, MAZ, BLOC1S6, DDX21, STAT2, ACTN4, SNAP29, YWHAB, HSD17B11, STAT3, APBB1IP, IER5, EVI5, MACF1, ATXN3, FAM120A, CAPNS1, TBC1D5, NSL1, DUSP7, SPECC1, NFKBIA, CUL5, GNG2, ALDOA, PPIP5K2, SBF2, DHX36, ZC3H13, GNAQ, CXorf38, ZMAT2, NFAT5, LGALS9, DOCK2, MAPK1, POU2F2, ITPKB, RCOR3, SRRM1, ARID1A, CNTRL, CUL3, BAZ2A, TPM3, IFNGR2, KMT2C, MFAP1, ACSL4, RSBN1, DDX17, HNRNPA0, TAOK3, MRPS16, N4BP1, UTRN, GDAP2, NBPF26, H1-2, ARHGAP30, VCL, RAD21, UTP3, NDUFS1, TRA2B, PTP4A3, CAMK1D, DTNBP1, MICU1, ZNF652, SLCO3A1, NKTR, NAP1L4, EEF1G, HUWE1, FOXP1, IFI6, UBAP2L, LTA4H, CDK13, LY96, ITSN2, RAPGEF1, PANK2, ITGAL, SH2D3C, EP300, OLIG1, USP16, IQSEC1, OGT, PARP4, KLF3, HNRNPA1, APOBEC3G, BATF3, MAP4, TPM4, CNOT4, USP33, GCH1, ZNFX1, CD74, COX20, SLK, CD63, CHD9, PLXNC1, CCZ1B, AFTPH, H2AC20, RPA2, RNF213, PHF11, OGDH, REST, ZFYVE16, LARP1, BAZ1B, XPO6, GIMAP1, ARHGEF6, GALNT1, TLR4, PRKAR2A, SRSF9, ANPEP, PNKP, CAB39, STAT5B, ATXN2, TNPO1, TCF7L2, PPCDC, SLFN5, IFITM1, MSN, INPP4A, NCOA1, CALHM2, CIRSR, DYNC1I2, EVI2A, ROCK2, HBB, RBM25, GNB1, ZKSCAN1, YY1, PARVG, GSK3A, HP1BP3, NUMA1, POLK, PBRM1, ZNF148, SERTAD1, PHIP, UBB, PPP2R5E, EPB41L3, PAXBP1, NUCLEOLIN, CRLF3, GBP4, H6PD, RBM15B, RPL13A, RPS6KA3, FAM107B, CD83, IWS1, WAPL, CTSD, TGOLN2, NINJ1, SRGAP2, TMEM59, BCAP29, TNFSF10, HIPK3, EWSR1, HRH2, MRPL20, EHMT1, C11orf58, MYOF, PPP1R15A, IST1, DPP8, AAK1, AHNAK, SPEN, ERAP2, PSEN1, EIF4B, RAB10, CERK, PWWP2B, BDP1, STK38, SH2B3, APC, NAGA, IRF3, PREX1, GPR132, PPP3R1, IRF1, MT-ATP6, DRAM2, SFMBT2, FOS, LRPPRC, CXCL16, SPG11, PIK3AP1, TM9SF2, GLYR1, TXNRD1, SLTM, SSBP4, KIAA0930, PHTF2, MIS18BP1, MTHFR, MTPN, BLTP2, ZC2HC1A, UPF2, TMED2, NPEPPS, G3BP2, BACH1, CLIP1, DCAF7, UBXN7, SAFB2, ARHGAP1, SLC2A6, ZNF430, XRCC4, NCOA3, IRF7, TSC22D3, RSU1, PAG1, SP3, GGNBP2, ITM2B, TOR1AIP1, GABARAP, PPM1L, HDAC1, LIMD1, RPS10, SNX1, ZBTB38, FAM110A, KDM5A, BOD1L1, NIPBL, YWHAZ, CSRNP1, C3AR1, PIK3CG, WDR26, EIF4EBP2, CDV3, PSMA1, SH2D1B, REL, USP34, JAK3, TIPE2, STX12, IL3RA, THRAP3, PRP4K, PPP2R5C, LPCAT2, SMG1, RERE, GSTP1, CALCOCO2, NPC2, PRR5L, PRPF8, SMCHD1, MPHOSPH8, LARS1, BCL6, NFIC, PCMTD1, CTBP1, OTULIN, MON2, ZNF217, HIPK2, ZNF24, RABEP1, CHD6, SMARCA4, SLC16A7, H1-3, SYNRG, H1-10, SIPA1L1, CTCF, SCARB2, YWHAH, PAFAH1B1, CNOT6L, RBM6, CLEC12A, GSPT1, FRAT2, MRPL23, NCKAP1L, KMT2E, OSBPL11, CEP350, MAST3, HPCAL1, FRYL, TAGLN2, SET, ASH1L, BAG5, SNX5, TIAM1, NRDC, MEFV, PPP6R3, GCC2, LILRB1, EHBP1L1, PDXK, R3HDM2, CNOT1, DTX3L, S100Z, NELFB, NDUFB5, ACTR2, MAML1, DOCK8, GBP2, CSNK1G2, CHORDC1, NDUFV2, TSG101, ITGB1, N4BP2L2, ARAP2, CCM2, FAM89B, ZNF397, RB1CC1, CSK, RGS18, HNRNPA3, TRIM56, AGO2, CELF1, TCEA1, UBE2Z, SNRK, RSRC2, TRAPPC10, PSMG4, GBP5, COPB1, NUB1, SOD2, RPL36A, PDCD6IP, C12orf57, ZFAND3, ZEB2, PSMD2, CASP10, SHOC2, M6PR, MIA3, TP53I11, GON4L, BRD10, RCSD1, EFHD2, ARHGEF3, UBQLN1, TTC39C, RPL31, STK4, KANSL1, SMC5, AKAP11, DIAPH1, TNRC18, NIN, SUPT16H, RPL17, MRPL51, LMO2, HOOK3, CDK12, BCLAF1, AZI2, BLTP1, EIF3A, GIGYF2, DOCK10, NBPF19, YTHDC1, XPC, EZH1, SHPRH, BIRC6, DUSP1, CCT5, CCDC12, CASP3, MRPL14, LFNG, PLEKHB2, SMARCE1, WDFY2, LGALS3, ARFGEF1, DCP2, DDX60L, KLF13, SLC8A1, TMEM176A, HNRNPAB, CITED2, SKAP2, FBXL3, SNX18, CBFA2T3, DNAJC7, ADSS2, MON1B, KAT6A, USP9X, TGS1, CPSF2, NSD1, SMAP2, RNMT, USP15, GNLY, SAXO6, ITPR2, MAP3K2, EIF5B, CIAO1, ARCN1, PDAP1, FKBP15, RIN1, PKN1, ZBTB11, STAT1, MBNL1, PUM1, PLXNB2, CAT, DPYD, C11orf21, CDC40, IER2, FAR1, ATRX, TIMP1, PECAM1, CWF19L2, AKT2, TMT1A, TRIM44, CCPG1, KIF3B, PARP14, SFPQ, NBEAL2, COPB2, IRAG2, LRRFIP2, ZNF638, SLC11A1, PPT1, PLEKHA2, YWHAG, ZFR, GNB4, SNX9, MLX, KIF2A, ARPC5, KIAA0232, ULK2, SNAPC3, RIF1, SF3B1, NT5C2, GIMAP2, SH3GLB1, CS, ICE1, POLB, HBA2, IRS2, FNBP4, NOTCH1, GIMAP8, TOR1AIP2, JAK1, MRPS5, PTPN1, IQGAP1, MS4A6A, PTPRA, SMARCA2, DR1, TLK1, PTPRC, GPATCH2L, FBXW11, SON, RAB27A, FBXW7, SOS1, RBMS1, DPYSL2, XRCC5, METRNL, SAMD9L, DDIT3, RAB8B, BRD4, PRKDC, TLN1, GPATCH8, FUBP1, TXNDC17, LAPTM5, TXNL4A, ZNG1A, RABGAP1, ANKRD44, SIRAL2, PARP9, C9orf72, RABGAP1L, EIF4G1, GOLGA4, TGFBI, PLXDC2, FOXN3, CDC73, GOLM2, SPATA6, PPP4R3B, RAP1GAP2, AP3B1, ARF5, DNAJC8, PRPF38B, GNAI2, C1QA, UBE2D3, NFKB1, HTT, STAT6, HSPA6, MARCKS, FKBP5, FRAT1, ROCK1, MS4A7, SFT2D2, SENP6, DNAJB14, CSNK1G3, CPVL, NUDT3, RBM5, COX17, ANKRD13D, RASA1, FKBP1A, PSMD11, EIF3E, USP7, WSB1, STX16, TMPO, CREB1, SYNCRIP, STK26
Column: 41514_2024_185_MOESM5_ESM.xlsx-Mono_non-classical-name

Genes (510): CPNE3, SYNRG, RPL34, MIF, ARPC5, PAFAH1B1, G3BP1, IQGAP2, HP1BP3, SNX1, PHF3, GOLGA4, KDM5A, VAV3, UTRN, CD164, TUBGCP2, PNISR, HNRNPD, MAP4, SRRM2, CEP78, SERBP1, RPS25, RPS13, H2AX, DDHD1, RPL7, SETX, PSMC1, IFITM1, CXXC5, JUN, EMB, RAB27A, MYBL1, TMEM14C, FCGR3A, N4BP2L2, KIF2A, SMARCA2, RASGRP1, IFITM2, GBP4, REL, H1-4, SRSF7, ACAA2, SFI1, PLCL2, HNRNPA0, XPO1, CLEC2D, IFI16, CD226, PRKACB, FTL, NKTR, GLS, NAP1L1, SMC5, CD52, ASCC3, EHMT1, MT-CO1, ENO1, NKG7, USP47, CYTH4, GTF2I, RAB2A, ZNF207, CITED2, EIF5B, CAP1, SPTBN1, RPL13A, COX20, ARL6IP5, RPL8, ARF6, SLC25A45, RPL17, ZNF292, PPIP5K2, SATB1, KLRB1, RSRP1, PJA2, PAN3, NCKAP1L, PTPRA, KAT6A, S100A9, USP34, RPL22, NAP1L4, FMR1, NCR1, RPL21, PRMT2, FLNA, IL10RA, NUP210, DYNC1H1, SUGP2, HNRNPA1, PRPF38A, FXYD5, GNLY, GIGYF2, GNAS, MT-ND2, ROCK1, TAX1BP1, DIAPH1, NUCKS1, UBE3A, JAK1, RNF125, CSNK1G3, MIDN, TNFAIP8, NCOR1, ZNF706, CAST, ATRX, RPL35A, WDR82, HLA-F, HCST, RBM25, FOS, CAPNS1, RPL12, HECTD1, MSN, CCDC88C, HNRNPU, YPEL3, PHACTR4, ARL4C, ITGB1, SPTSSB, LY6E, RPL23A, RSF1, MYL12B, H1-3, RPL23, SAMD9L, FTH1, RBMS1, R3HDM2, DOCK10, ESYT2, XRCC5, FNBP4, PTPRC, RBL2, CLINT1, LCP1, DOCK2, NFATC2IP, SEC31A, PARP1, TIAL1, ACTN4, SERTAD1, CELF2, LAPTM5, C11orf58, KLF13, LUC7L3, BOD1L1, ADGRE5, GK5, IRF1, PRF1, AKAP9, CD81, KLRF1, DDX21, CSTB, S100A11, IQGAP1, YPEL5, FNBP1, CD46, ZFP36L2, GADD45B, PRP4K, ACTR3, G3BP2, RPL9, CIRBP, SMARCE1, RPL37, GNG5, RPL7L1, ARFGEF1, JUND, EFHD2, ZBTB44, STAT4, TRA2B, AHNAK, KAT6B, PRDX5, SPEN, RAB37, TAGLN2, TRAF3IP3, TRIM56, PCM1, TUBB4B, PYHIN1, ZBTB20, SLA, CD300A, PIK3R1, OSTF1, ATP8B4, SORL1, HNRNPK, HMGB1, RPL36A, SYNCRIP, RPS28, CD7, SMCHD1, IGF2R, OSBPL8, PCBP1, HNRNPM, MAPK1, EEF2, TAF15, GZMM, SLFN5, SRSF11, DNAJC8, IGFBP7, LNPEP, ITCH, PPP1R15A, HLA-DPB1, TRAPPC10, RBM33, GNPTAB, TPM4, PCSK7, CD247, CST3, ERP44, MYCBP2, MCTP2, SF3B5, MBP, CD2, PNN, MACF1, SYNE1, BIRC6, AGK, XRN2, FGR, ZBTB7A, DDX17, GBP5, SLFN13, EEF1G, STK4, MYO9B, LCOR, H2AC20, MBNL1, ATF4, RPLP1, TXK, MDM4, NFKBIA, KANSL1, SH2D1A, ANXA6, SET, KMT2C, ZRANB2, NSD1, UQCRB, CDK13, RPL36, HSPA9, DDX39B, ARPC2, BTG1, PSMA5, CD47, SAFB, EIF3L, TMOD3, MYH9, MLLT6, EIF1, ACTR2, SF3B1, CMC1, SMAP2, RPL18A, FRYL, SH3BP5, ABHD17A, GLG1, ARHGEF9, RPS10, EIF3E, RPL39, PPP4R2, HSP90AB1, ORMDL1, STK17B, MTPN, RAP1B, APOL6, PLEKHA1, RUNX3, RPS3A, ANKRD12, STAT1, DDX6, CREBRF, PCMTD1, MYL12A, RORA, ARID1B, RPS6, CREBBP, ARAP2, APBB1IP, GIMAP6, YWHAB, ACAP2, GIMAP4, LPGAT1, CLTA, PLEK, GON4L, GIMAP1, HNRNPAB, HERC2, CNOT6L, RNF213, ATM, CYTH1, ANKRD11, HNRNPH3, HNRNPA3, CHD4, SNX6, RPS15A, TES, MT-ND6, ARPC1B, ATP2B4, CTSC, STOM, YTHDC1, BPTF, URI1, MAT2B, CALCOCO2, THOC2, SMG1, AKAP13, CLTC, PCMT1, ARHGAP30, STAG2, OGT, CTBP2, THRAP3, SELL, STK38, SLTM, HNRNPA2B1, LRRFIP1, TXNIP, ZNF217, GOLGB1, TPR, GLRX, GZMA, LYZ, SPN, ANKRD44, SLC39A10, SRGN, RPL15, ESCO1, TM9SF2, RPL31, BRAF, CDK12, CLDND1, PRDM2, PPIA, CEP350, LAMTOR5, SPAG9, PPP1R12A, BTN3A2, CASP8, HNRNPR, YWHAZ, CDC40, SMC3, RPL37A, B4GALT1, EIF3A, DNAJB14, RPL38, GIMAP7, CD63, CALM1, MT-ATP6, APOBEC3C, PDCD4, RPL27A, USP8, RPL26, ETS1, ITGA4, RPS20, NUCLEOLIN, CAPN12, CSNK1A1, SEMA4D, ATP6V0E1, WNK1, RPS29, KLRD1, ZEB2, H1-2, ATXN7L3B, TGOLN2, ABI1, OXNAD1, SP100, TLN1, RPL4, C12orf75, PRKDC, SCAF11, SNRNP200, RASA2, SUPT16H, LAIR1, SAMHD1, SAMD9, CUX1, RPS16, SENP6, CFLAR, CENPC, PRRC2C, UBXN4, IFRD1, NRDC, PABPC1, SLC38A1, PDIA3, TOP2B, HELZ, PTBP3, GPRIN3, SPON2, ADD3, NIPBL, ARGLU1, TPM3, RBBP4, MARCHF7, BDP1, PPP2R5E, VPS13C, DOCK8, PILRB, RPL27, TCHP, ITGAL, RIOK3, RPS27, JUNB, APOBEC3G, DUSP1, RPL10, STK17A, NFAT5, LASP1, CCNDBP1, UFM1, MECP2, HLA-DRB1, EPB41, EEF1A1, RPS17, RIF1, KRCC1, XRN1, RPLP2
Column: 41514_2024_185_MOESM5_ESM.xlsx-NK_CD56-high-name

Paper: PMC11606963 (part 9 of 27)
